Paper: PMC6151286
Source: Rummagene, which extracts columns of genes from supplementary tables. Genes are given as human symbols even where the study used another organism, and not in the table's order.

Column: v1.xml-Table_1-Unnamed_0
Genes (10): C1GALT1 LUM VWF LRRC17 SPARC COL1A2 AXL TFPI COL3A1 GNAI1
